Paper: PMC8031408
Source: Rummagene, which extracts columns of genes from supplementary tables. Genes are given as human symbols even where the study used another organism, and not in the table's order.

Column: pone.0249773.s002.xlsx-ST8-S8_Table_Genes_with_the_highest_number_of_SNV_and_Indel_with_NatMex_Allele_Frequency_5_in_GeneHancer_elements
Caption: Puebla (which are 3 of the 32 geographic states of Mexico) (S1 Table in **S2 Material**)  (XLSX)  Click here for additional data file
Genes (20): AFAP1 ATXN1 BCL2 CMIP DAPK1 ETV6 FNDC3B IGF1R KALRN LOXL2 MBP MICAL2 NCOR2 RIN3 RPTOR SMAD3 SVIL TNS1 TNS3 TRIO

Column: pone.0249773.s002.xlsx-ST10-Unnamed_3
Caption: Puebla (which are 3 of the 32 geographic states of Mexico) (S1 Table in **S2 Material**)  (XLSX)  Click here for additional data file
Genes (7): CD36 KLB MINK1 RBX1 SRGAP2 TNRC6B ZC3H7B

Column: pone.0249773.s002.xlsx-ST11-Unnamed_3; pone.0249773.s002.xlsx-ST12-S12_Table_Genes_with_selection_signals_located_at_GeneHancer_elements
Caption: Puebla (which are 3 of the 32 geographic states of Mexico) (S1 Table in **S2 Material**)  (XLSX)  Click here for additional data file
Genes (84): ADSL AGR2 ANXA6 ARHGAP15 ARV1 ASPG C17orf107 CAMTA2 CAST CCDC69 CCDC93 CHRNE CSDC2 DAGLB DDX18 DENND3 DUSP23 EIF2A ENO3 EP300 ERAP1 FAHD1 FAM13A FNIP1 FPR1 FPR2 GM2A GNB5 GOLGA1 GPR17 GPR55 GRID2IP HAGH HKDC1 IKBKE INCA1 ITPR2 KDELR2 KIF1C LIPG LPIN3 LY6K MADD MEDAG MEIKIN MINK1 MRTFA MYO1E MYO5C MYO7B N4BP1 OLFML2A P4HA2 PAQR8 PCNP PHLDB1 PMAIP1 PMS2 PPARG RAC1 RNF167 SBF2 SELENOT SENP7 SH3BP2 SH3PXD2A SLA SLC36A1 SLC6A1 SLURP1 SPAG7 SPI1 SSPN SWAP70 SYN2 THAP3 TIMP4 TNIP1 TNRC6B TREH TSEN2 TTC13 XPNPEP3 ZNF232

Column: pone.0249773.s002.xlsx-ST14-S14_Table_Genes_with_selection_signals_detected_in_this_project; pone.0249773.s002.xlsx-ST19-Unnamed_2
Caption: Puebla (which are 3 of the 32 geographic states of Mexico) (S1 Table in **S2 Material**)  (XLSX)  Click here for additional data file
Genes (246): ABCA13 ACCS ACKR1 ACSL6 ADAMTS2 AFF3 AGR2 AIMP2 AJAP1 AKAP6 ANO6 ANXA6 APCS ARFGEF1 ARHGAP15 ARV1 ASPG ATXN7L1 BCO2 BHLHE41 BMPR2 BRINP3 C12orf42 CA1 CA3 CACNA2D3 CACUL1 CAMK1D CAMTA1 CAND2 CAPN13 CAST CCBE1 CCDC69 CCDC7 CCDC93 CD109 CD14 CD300A CD36 CD70 CDH18 CDS1 CHD6 CHRNE CLASP1 CNTN4 COL23A1 CPAP CPEB4 CRYBG1 CSDC2 CSMD1 CSMD2 CSNK1A1 CTNNA2 CWC27 CYP24A1 DAGLB DDX18 DNAH10 DNAJC11 DUSP23 EIF2A EIF2AK1 EPHA3 ERGIC2 ETV7 EXO1 EXT2 FAM13A FAM151A FARP1 FCER1A FGF12 FKBP9 FOLH1 FPR1 GABPA GALNT10 GAN GAPVD1 GAREM1 GDF10 GKAP1 GLRX3 GNB5 GPR55 GRAMD1B GREB1L GRIA1 GRID2IP GRIN2B HAGH HKDC1 HNRNPH1 HSD17B4 ILDR2 IMPG2 IQSEC1 IRGM ITPR2 JAM2 KAT2B KCNH1 KCNIP4 KCNMB2 KCNQ3 KIF26B KIF27 KLB KLHL18 KRABD5 LACTB2 LHFPL3 LONP1 LRRC4C LRRC7 LYNX1-SLURP2 LYPD6B MALRD1 MAP2K3 MCHR1 MEI1 MEIOB MINK1 MIX23 MRTFA MTTP MYH14 MYO1E MYO5C MYO7B MYOM1 NALF1 NCKAP5L NEGR1 NELFB NETO1 NFAM1 NLRP11 NPHP3 NUBP2 OCM OLFML2A OR4K13 OR4X1 OR5M10 OVCH1 PARD6G PCNP PDE4D PDLIM4 PGBD5 PHLDB1 PIRT PLD2 PLSCR1 PMAIP1 PMM1 PMS2 PNPLA1 PPARG PPM1A PPP1R13B PPP1R14C PPP1R16B PPP2R2C PPP6C PRICKLE2 PSD3 PTGER3 PTGFRN PYDC2 RABEP1 RABEPK RBX1 RHAG ROCK1 RUNX2 SACK1B SCAI SELENOT SENP7 SETBP1 SETX SEZ6L SGCD SH3BP2 SH3PXD2A SLC25A11 SLC25A17 SLC26A7 SLC35F3 SLC67A2 SLC6A11 SLC9A2 SLK SNU13 SORCS3 SOX5 SPAG7 SPON1 SRGAP2 SSPN ST6GALNAC3 STAP1 SYMPK SYNDIG1 TACC2 TACR3 TADA1 TEF TFAP2B TG THEM6 THRA TM7SF3 TM9SF2 TMEM182 TMTC1 TNFRSF1B TNFSF14 TNRC6B TTC13 UBA6 UBE2E2 UBXN2B USH2A VASH2 VGLL4 VN1R3 WDFY3 WEE1 WNT7A XKR9 XRCC6 ZBTB37 ZC3H7B ZFP64 ZFYVE21 ZHX3 ZMAT4 ZMIZ1 ZNF12 ZNF300

Column: pone.0249773.s002.xlsx-ST14-Unnamed_1
Caption: Puebla (which are 3 of the 32 geographic states of Mexico) (S1 Table in **S2 Material**)  (XLSX)  Click here for additional data file
Genes (247): ABCA13 ACCS ACKR1 ACSL6 ADAMTS2 AFF3 AGR2 AIMP2 AJAP1 AKAP6 ANO6 ANXA6 APCS ARFGEF1 ARHGAP15 ARV1 ASPG ATXN7L1 BCO2 BHLHE41 BMPR2 BRINP3 C12orf42 CA1 CA3 CACNA2D3 CACUL1 CAMK1D CAMTA1 CAND2 CAPN13 CAST CCBE1 CCDC69 CCDC7 CCDC93 CD109 CD14 CD300A CD36 CD70 CDH18 CDS1 CHD6 CHRNE CLASP1 CNTN4 COL23A1 CPAP CPEB4 CRYBG1 CSDC2 CSMD1 CSMD2 CSNK1A1 CTNNA2 CWC27 CYP24A1 DAGLB DDX18 DNAH10 DNAJC11 DUSP23 EIF2A EIF2AK1 EPHA3 ERGIC2 ETV7 EXO1 EXT2 FAM13A FAM151A FARP1 FCER1A FGF12 FKBP9 FOLH1 FPR1 GABPA GALNT10 GAN GAPVD1 GAREM1 GDF10 GKAP1 GLRX3 GNB5 GPR55 GRAMD1B GREB1L GRIA1 GRID2IP GRIN2B HAGH HKDC1 HNRNPH1 HSD17B4 ILDR2 IMPG2 IQSEC1 IRGM ITPR2 JAM2 KAT2B KCNH1 KCNIP4 KCNMB2 KCNQ3 KIF26B KIF27 KLB KLHL18 KRABD5 LACTB2 LHFPL3 LONP1 LRRC4C LRRC7 LYNX1-SLURP2 LYPD6B MALRD1 MAP2K3 MCHR1 MEI1 MEIOB MINK1 MIX23 MRFAP1L2 MRTFA MTTP MYH14 MYO1E MYO5C MYO7B MYOM1 N4BP1 NALF1 NCKAP5L NEGR1 NELFB NETO1 NFAM1 NLRP11 NPHP3 NUBP2 OCM OLFML2A OR4K13 OR4X1 OR5M10 OVCH1 PARD6G PCNP PDE4D PDLIM4 PGBD5 PHLDB1 PIRT PLD2 PLSCR1 PMAIP1 PMM1 PMS2 PNPLA1 PPARG PPM1A PPP1R13B PPP1R14C PPP1R16B PPP2R2C PPP6C PRICKLE2 PSD3 PTGER3 PTGFRN PYDC2 RABEP1 RABEPK RBX1 RHAG ROCK1 RUNX2 SACK1B SCAI SELENOT SENP7 SETBP1 SETX SEZ6L SGCD SH3BP2 SH3PXD2A SLC25A11 SLC25A17 SLC26A7 SLC35F3 SLC67A2 SLC6A11 SLC9A2 SLK SNU13 SORCS3 SOX5 SPAG7 SPON1 SRGAP2 SSPN ST6GALNAC3 STAP1 SYMPK SYNDIG1 TACC2 TACR3 TADA1 TEF TFAP2B TG THEM6 THRA TM7SF3 TM9SF2 TMEM182 TMTC1 TNFRSF1B TNFSF14 TNRC6B TTC13 UBA6 UBE2E2 UBXN2B USH2A VASH2 VGLL4 WDFY3 WEE1 WNT7A XKR9 XRCC6 ZBTB37 ZC3H7B ZFP64 ZFYVE21 ZHX3 ZMAT4 ZMIZ1 ZNF12 ZNF300
